Source: Rummagene, which extracts columns of genes from supplementary tables. Genes are given as human symbols even where the study used another organism, and not in the table's order.

Genes (7): CD300C CSHL1 EVPLL PIRT RNF222 SLC16A5 TMEM92
Column: v1.xml-Table_1-Missing_Protein

Genes (12): DLX3 FADS6 FOXN1 HEATR9 KRT37 KRTAP17-1 KRTAP2-4 KRTAP9-8 LHX1 OR1D4 SMIM5 TEX19
Column: v1.xml-Table_2-Gene_name

Genes (14): KRTAP9-1 KRTAP9-7 OR1A2 OR1E2 OR3A1 OR3A2 TBC1D26 TBC1D28 TBC1D3B TBC1D3G TBC1D3H TMEM220 TMEM92 TMEM95
Column: v1.xml-Table_3-Gene_name

Paper: PMC6465108
